Paper: PMC11585558 (part 6 of 7)
Gene lists read by software from the paper's tables and supplementary files (Rummagene). Names were converted to human gene symbols, whatever the organism studied; row order is not kept.

Column: 41467_2024_54547_MOESM10_ESM.xlsx-RCMB18-PDX-Clone1_n
Genes (1850): A4GALT, AADAT, AAGAB, AAMDC, AAR2, AASDHPPT, AATF, ABCA3, ABCC5, ABCE1, ABHD14A, ABHD14A-ACY1, ABHD14B, ABHD18, ABRACL, ABTB3, ACADSB, ACBD6, ACE, ACO2, ACP6, ACTG1, ACTL8, ACTN1, ACTR5, ACTR8, ADAT2, ADCK1, ADGRB1, ADH5, ADSS1, AEBP1, AFDN, AFG2B, AGA, AGPAT1, AGPAT4, AGPAT5, AGTRAP, AGXT, AHI1, AHSA1, AIMP1, AKAP8, AKR1B1, AKT1S1, ALAS1, ALDH1A3, ALDOA, ALG11, ALG13, ALG3, ALKBH2, ALX4, AMACR, ANAPC11, ANAPC16, ANKRD11, ANKRD16, ANKRD27, ANKRD37, ANKRD42, ANKRD45, ANP32A, ANXA4, ANXA7, AP3B1, AP3S2, AP4E1, APEX1, APOA1, APOC1, APOO, APRT, ARF1, ARF4, ARFIP1, ARHGAP22, ARHGAP4, ARHGAP9, ARHGEF1, ARHGEF26, ARID1B, ARID5B, ARL14EP, ARL2BP, ARL6, ARL9, ARLN, ARMC10, ARMC5, ARMC7, ARNT, ARSG, ARV1, ASB13, ASCC1, ASCC3, ATAD3B, ATF5, ATF6B, ATF7IP2, ATG4D, ATOH1, ATP2A3, ATP2B2, ATP5F1A, ATP5F1B, ATP5F1C, ATP5MC2, ATP5ME, ATP5MF, ATP5MG, ATP5MJ, ATP5MK, ATP5PB, ATP5PD, ATP5PF, ATP6V0D1, ATP6V0E1, ATP6V0E2, ATXN1L, AXIN1, B3GALNT2, B3GLCT, B4GALT4, BAIAP2, BANF1, BAX, BAZ1A, BBS4, BCAP31, BCAR1, BCAR3, BCCIP, BCDIN3D, BCHE, BCKDHA, BCKDHB, BCLAF1, BCO2, BDH2, BDP1, BECN1, BFAR, BHLHE22, BHMT2, BLK, BMS1, BOC, BPNT1, BRD9, BSG, BTBD17, BTBD9, BTD, BTF3, BTG2, BTN3A2, BYSL, C11orf58, C16orf46, C19orf53, C1QBP, C1orf50, C1orf53, C1orf54, C20orf204, C20orf96, C6orf120, C8orf33, C8orf88, CACNA2D2, CADM1, CALHM6, CALM1, CALML4, CALR, CAMKMT, CAMTA1, CANX, CAPS2, CASKIN1, CAST, CASZ1, CBFA2T2, CBLB, CCDC12, CCDC125, CCDC127, CCDC157, CCDC181, CCDC28A, CCDC66, CCDC86, CCDC93, CCDC97, CCND2, CCNJL, CCNK, CCNL1, CCNQ, CCS, CCT2, CCT3, CCT5, CCT6A, CCT8, CD151, CD27, CD320, CD63, CD9, CD99, CDC123, CDC16, CDC42EP4, CDH22, CDIP1, CDIPT, CDK4, CDK7, CDKN2A, CDKN2C, CDO1, CDPF1, CEND1, CEP126, CERS2, CERT1, CFAP263, CFAP300, CFAP410, CFAP68, CFDP1, CFL2, CHADL, CHCHD10, CHCHD6, CHD1, CHD2, CHD9, CHID1, CHLSN, CHMP2A, CHMP6, CHRNB4, CHRNE, CHST8, CHTF8, CIAO2B, CIAPIN1, CIART, CIB1, CINP, CIRBP, CISD1, CITED2, CLDN11, CLEC11A, CLMB, CLNS1A, CLPTM1, CLTRN, CMIP, CMTR2, CNBP, CNDP2, CNFN, CNPY2, CNST, COA3, COA6, COG2, COL25A1, COL4A5, COL5A2, COMMD10, COMMD6, COMMD9, COMT, COPB1, COPS6, COPS9, COQ10B, COQ9, CORO1B, COX10, COX15, COX16, COX4I1, COX6B1, COX6C, COX7A2, COX7B, COX7C, COXFA4, CPNE1, CPQ, CPSF2, CPSF6, CPZ, CRACR2B, CRELD1, CRIP1, CRIP2, CRISP2, CRTC1, CRY1, CRYZ, CSNK1E, CSPG4, CSTB, CSTF3, CTNNA1, CTNNB1, CTNNBIP1, CTNNBL1, CTNND1, CTSC, CTSD, CTSH, CTSL, CTSO, CTU2, CUL5, CWC15, CWC27, CYB561A3, CYB5R3, CYP27B1, CYP2U1, CYP2W1, CYP3A4, CYP3A5, CYTL1, CYYR1, DAAM1, DACH2, DAND5, DAP, DAP3, DAZAP2, DBT, DCAKD, DCC, DCP1B, DCTD, DCTN6, DCTPP1, DCUN1D5, DDOST, DDX10, DDX19A, DDX21, DDX24, DDX28, DDX3Y, DDX5, DDX6, DDX60L, DECR1, DECR2, DEDD, DEF6, DEF8, DELE1, DERL1, DFFA, DGLUCY, DHCR24, DHCR7, DHODH, DHX15, DHX37, DHX38, DICER1, DIO2, DIS3, DISP1, DKC1, DKK3, DLAT, DLEU7, DLL3, DMAC1, DNAAF5, DNAI4, DNAJA2, DNAJA3, DNAJB1, DNAJB14, DNAJB9, DNAJC11, DNAJC12, DNAJC2, DNAJC27, DNAJC30, DNAJC7, DNAL4, DNPEP, DNPH1, DNTTIP2, DOC2A, DOK4, DPCD, DPH2, DPH3, DPM3, DPY30, DRD2, DTWD1, DUS3L, DUSP1, DUSP2, DUSP23, DYNC2I1, DYNLL1, DYNLT3, E2F4, EAF2, EBNA1BP2, EBPL, ECE2, ECHDC2, ECRG4, ECSIT, EEF1A1, EEF1AKMT1, EEF1AKMT3, EEF1D, EEF2KMT, EGR1, EGR2, EI24, EID1, EIF1AY, EIF2AK4, EIF2B1, EIF2B4, EIF2B5, EIF3F, EIF3G, EIF3H, EIF3I, EIF3J, EIF3M, EIF4A1, EIF4B, EIF4EBP3, EIF4G2, EIF5A, ELAC2, ELFN1, ELL, ELOA, ELOB, EMC10, EMC2, EMC4, EMC8, EML1, ENO1, ENTPD2, EOLA2, EPS15L1, EPS8L2, ERCC1, ERICH1, ESD, ESR2, ETFA, ETV6, EVPLL, EWSR1, EXOC3L1, EXOSC4, EXOSC6, EXOSC7, EXT2, F10, FABP5, FABP7, FAHD1, FAIM, FAM162A, FAM167A, FAM174A, FAM174C, FAM216A, FAM227A, FAM228B, FAM234A, FAM32A, FAM3A, FAM3C, FAM91A1, FANCF, FARSA, FASN, FASTKD4, FAT1, FBL, FBXL13, FBXL19, FBXO17, FBXO28, FBXW9, FCSK, FGFR1OP2, FHIT, FIP1L1, FKBP10, FKBP14, FKBP2, FKBP4, FKBP8, FLAD1, FLNA, FLYWCH2, FMR1, FNBP4, FOS, FOXS1, FRMPD3, FSIP1, FTL, FTSJ3, FUBP1, FUCA2, FUNDC1, FUNDC2, FUS, FUT7, FUT8, G3BP1, G6PC3, GAB1, GABARAPL2, GABBR2, GABRB3, GAD2, GADD45GIP1, GALK2, GALM, GALNS, GALNT2, GALNT4, GALNT9, GALT, GAPDH, GAR1, GARIN5A, GATB, GATD3, GCA, GCDH, GCGR, GCK, GCSH, GDAP2, GDF10, GEMIN5, GEMIN7, GET3, GGA3, GHITM, GINM1, GINS2, GJC2, GLCE, GLG1, GLI1, GLI4, GLIPR1, GLIPR1L1, GLMP, GLRA3, GLRX, GLUL, GNG12, GNG7, GNL3, GNL3L, GNPDA1, GOLGA4, GPATCH4, GPBP1L1, GPI, GPR143, GPR146, GPR150, GPR153, GPR61, GPR63, GPR68, GPR78, GPX1, GRINA, GRM2, GRN, GRPEL1, GRPEL2, GRSF1, GRWD1, GSE1, GSKIP, GSS, GSTM2, GSTM4, GSTP1, GSTZ1, GTF2B, GTF2H5, GTF3A, GTF3C6, GUCY1A1, GUK1, HAS3, HBQ1, HCRT, HDAC10, HEATR3, HELZ2, HEMK2, HERPUD1, HIGD2A, HLA-B, HLA-C, HLA-E, HMCN1, HMG20A, HMGCR, HMGCS1, HMGN1, HMGN4, HNRNPA1, HNRNPA2B1, HNRNPC, HNRNPH1, HNRNPH3, HNRNPM, HNRNPU, HOOK2, HOXA7, HOXA9, HPDL, HS1BP3, HSBP1, HSD11B1L, HSD11B2, HSD17B10, HSD17B4, HSDL1, HSDL2, HSP90AB1, HSP90B1, HSPA5, HSPA8, HSPA9, HSPB1, HSPBAP1, HSPBP1, HSPD1, HSPE1, HSPE1-MOB4, HSPH1, HUS1, HYOU1, IBA57, IDH3A, IDH3G, IFI6, IFT20, IFT57, IGF2R, IGFBPL1, IGSF11, IGSF9, IKBKE, IL20RA, IMMP2L, IMP3, IMPDH1, INPP5B, INPPL1, INSM2, INTS10, INTS4, INTU, IPO13, IQCK, IQGAP2, IRF1, ISG15, ISOC2, ITM2B, ITPA, ITPK1, JAM3, JSRP1, JTB, JUN, JUNB, JUP, KARS1, KAT6A, KBTBD3, KCNAB2, KCNH2, KCNH7, KCNJ8, KCNK7, KCNQ2, KDELR1, KDELR2, KDM5B, KDM5D, KDM7A, KIAA0232, KIAA0513, KIAA1143, KICS2, KIF19, KIF26A, KIF3B, KLF10, KLF3, KLF6, KLHDC8B, KLHL14, KLHL27, KLK4, KPNA1, KPNA3, KRABD2, KRT17, KRTCAP2, KYAT3, L3MBTL3, LAMB1, LAMTOR4, LAMTOR5, LAPTM4A, LARS1, LATS2, LCAT, LCP2, LDHA, LDHB, LDOC1, LGALS1, LGALS3BP, LGMN, LIAS, LIFR, LIMD2, LIPT1, LLPH, LMAN1, LMAN2, LMNTD2, LMO4, LONP2, LPAR3, LRPAP1, LRRC41, LRRC47, LRRC59, LSM7, LSS, LTA4H, LTAP1, LTBR, LTC4S, LTN1, LTV1, LYAR, LYPLA2, LYRM1, LYSMD1, LYZ, LZTFL1, MACROD1, MAD1L1, MAF1, MAFF, MAGED1, MAGED2, MAGEF1, MAGEH1, MAGOH, MALSU1, MAML2, MAMLD1, MANF, MAP1LC3B, MAP2K3, MAP3K11, MAP7D3, MAPKAPK5, MAPRE1, MARCHF6, MARCKSL1, MATN2, MBTPS1, MCCC2, MCL1, MCM5, MCRIP2, MCRS1, MCTS1, MDH2, MDP1, ME2, MECR, MED16, MED28, MED29, MED7, MEIG1, MEST, METAP1D, METTL1, METTL26, METTL8, MFNG, MFSD2A, MGP, MGRN1, MGST1, MGST2, MGST3, MICOS10, MICOS13, MID1IP1, MIF, MIMS2, MINDY1, MINDY4, MINK1, MISO1, MKRN2, MLF1, MLYCD, MMAB, MMACHC, MMP11, MOB1B, MOB4, MORC3, MORN2, MOSPD3, MPC1, MPG, MPHOSPH10, MPHOSPH6, MPV17, MPZL1, MRAP2, MRFAP1, MRLN, MRPL10, MRPL11, MRPL12, MRPL15, MRPL16, MRPL18, MRPL2, MRPL21, MRPL23, MRPL24, MRPL27, MRPL3, MRPL32, MRPL33, MRPL36, MRPL38, MRPL4, MRPL45, MRPL47, MRPL52, MRPL54, MRPL9, MRPS12, MRPS18A, MRPS18C, MRPS23, MRPS24, MRPS27, MRPS34, MRS2, MRTO4, MT-ATP6, MT-ATP8, MT-CO1, MT-CO2, MT-CO3, MT-CYB, MT-ND1, MT-ND2, MT-ND3, MT-ND4, MT-ND4L, MT-ND5, MT-ND6, MTA1, MTAP, MTERF3, MTFMT, MTHFSD, MTIF3, MTMR2, MTNR1A, MTRF1L, MTRR, MTX3, MUL1, MVD, MVP, MXRA8, MYBBP1A, MYCBP2, MYCL, MYDGF, MYG1, MYL10, MYL11, MYLK2, MYO1G, MYRF, NAA25, NAA50, NAB2, NACA, NAE1, NAF1, NAPA, NARS2, NAT9, NBPF10, NBPF12, NCALD, NCAM1, NCBP2AS2, NCEH1, NCK1, NCLN, NDFIP2, NDN, NDRG1, NDRG2, NDST3, NDST4, NDUFA1, NDUFA13, NDUFA3, NDUFAB1, NDUFAF4, NDUFAF8, NDUFB10, NDUFB2, NDUFB5, NDUFS4, NDUFS5, NDUFS6, NDUFV2, NECAP2, NEDD8, NEK7, NEK9, NELL2, NEMF, NETO2, NEUROD4, NFAM1, NFATC4, NFKB2, NGDN, NGLY1, NHERF1, NHLRC2, NHP2, NICOL1, NIP7, NKAP, NMD3, NME1, NME1-NME2, NME4, NME6, NOB1, NOLC1, NOP14, NOP16, NOP56, NOS3, NOTCH2, NPC2, NPHP1, NPM1, NPM3, NPTX2, NQO1, NR1H2, NR4A1, NR6A1, NRAS, NSA2, NSDHL, NSMCE1, NSUN6, NTMT1, NTPCR, NUAK2, NUDCD1, NUDT21, NUDT9, NUP210, NUTF2, NXF1, NXPE3, OAZ1, OCIAD1, ODAD3, OGFOD1, OGFOD3, OLIG2, OMA1, OPRL1, ORAI2, OS9, OSER1, OST4, OSTC, OSTM1, OTUB1, OXSM, P3H4, P4HA1, PABPC1, PABPC4, PACRGL, PACSIN2, PADI2, PAFAH1B2, PAICS, PAIP2, PAK1IP1, PAM16, PARK7, PARL, PARM1, PAWR, PCBD1, PCBP3, PCBP4, PCDHGC3, PCID2, PCMT1, PCMTD2, PCNT, PCOLCE, PCOLCE2, PDCD2, PDCD5, PDCD6, PDE10A, PDE4A, PDE7B, PDE9A, PDF, PDGFA, PDIA3, PDIA4, PDIA5, PDLIM4, PDRG1, PDSS1, PEBP1, PEMT, PEPD, PES1, PET100, PET117, PEX19, PEX3, PEX39, PEX7, PFDN1, PFDN2, PFDN5, PFDN6, PFKL, PFKM, PFN1, PFN2, PGAM1, PGAM2, PGAP1, PGBD2, PGD, PGGT1B, PGK1, PGM1, PHAF1, PHAX, PHB1, PHB2, PHETA1, PHF5A, PHLDA3, PHYKPL, PIAS3, PIGG, PITPNM2, PIWIL4, PKIG, PKM, PLA2G2C, PLA2G4A, PLCB2, PLCH2, PLEKHA4, PLEKHA5, PLEKHM1, PLIN3, PLIN4, PLIN5, PLOD3, PLPBP, PLRG1, PLTP, PLXNB1, PLXND1, PMM2, PMS2, PMVK, PNMA3, PNMA8A, PNO1, PNPLA2, PNPLA3, PNPO, POFUT4, POLD2, POLG, POLG2, POLR1G, POLR2C, POLR2E, POLR2F, POLR2G, POLR2J, POLR2L, POLR3B, POLR3GL, POLR3K, POMP, POMT1, POR, PPA1, PPFIBP1, PPIA, PPIB, PPIC, PPIH, PPIL6, PPP1R10, PPP1R13L, PPP1R14A, PPP1R9A, PPP2R2C, PPRC1, PRDM2, PRDX1, PRDX4, PRDX6, PRELID1, PREX1, PRKACB, PRKAG1, PRKAR1A, PRKCSH, PRMT1, PRMT2IP, PRMT5, PRODH, PROSER3, PRPF18, PRPF6, PRPSAP2, PRR3, PRR7, PRRC1, PRRC2C, PRRT4, PRTG, PSEN2, PSENEN, PSMA3, PSMA4, PSMA5, PSMB1, PSMB10, PSMB2, PSMB6, PSMC4, PSMD11, PSMD4, PSMD7, PSMD8, PSME3, PSMG4, PSTK, PTCH2, PTDSS2, PTMS, PTOV1, PTP4A1, PTP4A3, PTPN11, PTPRG, PTRHD1, PUF60, PUS3, PUS7, PVALB, PVR, PWP1, PWP2, PYURF, QSOX1, QTGAL, QTRT1, QTRT2, RAB4A, RAB5B, RABAC1, RAD54L2, RAMP2, RAN, RANGRF, RAPGEF6, RAPSN, RARA, RASGEF1B, RASGEF1C, RASSF3, RBIS, RBKS, RBM25, RBM3, RBM8A, RBMXL1, RBPJ, RCHY1, RCN1, RDH13, REEP6, RELB, RER1, RETSAT, REX1BD, RFT1, RFTN2, RFXANK, RGS12, RGS16, RGS19, RHBDD3, RHOB, RHOG, RILPL2, RIMKLA, RIOK2, RIOK3, RIPOR2, RLN1, RMDN1, RMP64, RNASET2, RNF10, RNF13, RNF130, RNF145, RNF149, RNF180, RNF44, RNF7, RNMT, RNPEP, ROMO1, RORC, RPF1, RPGRIP1L, RPIA, RPL10, RPL10A, RPL10L, RPL13, RPL13A, RPL14, RPL15, RPL18A, RPL19, RPL21, RPL22, RPL23, RPL23A, RPL27, RPL27A, RPL28, RPL3, RPL30, RPL35A, RPL36AL, RPL38, RPL4, RPL9, RPLP0, RPLP1, RPLP2, RPP21, RPP40, RPRM, RPS11, RPS12, RPS13, RPS14, RPS16, RPS18, RPS19, RPS19BP1, RPS2, RPS20, RPS23, RPS25, RPS26, RPS27, RPS27A, RPS28, RPS29, RPS3A, RPS4Y1, RPS5, RPS6, RPS6KB2, RPS9, RPSA, RPSA2, RPUSD4, RRAS2, RRN3, RRP12, RRP15, RRP1B, RRP8, RRP9, RRS1, RSAD1, RSL1D1, RSL24D1, RSPH3, RTF2, RTL5, RTL8A, RTL8B, RTL8C, RTRAF, RUFY1, RUVBL1, RUVBL2, RXFP2, RXYLT1, RYR2, S100A13, S100A2, S100A4, S100A6, SAMD11, SAP18, SARS2, SAXO2, SAXO4, SCAF8, SCAMP1, SCAMP3, SCAND1, SCCPDH, SCFD2, SCGB1D2, SCNM1, SCP2, SDF2L1, SDF4, SDHB, SDHC, SDHD, SEC13, SEC24D, SEC31A, SEC61G, SECISBP2, SELENON, SELENOP, SEPHS2, SEPTIN9, SERF2, SERPINF1, SERPINF2, SERPINH1, SERTAD3, SETD6, SETDB1, SF3B4, SF3B5, SFT2D1, SFXN4, SH2B1, SH3BGRL3, SHANK2, SHLD3, SHPRH, SHQ1, SHROOM2, SIDT2, SIK1, SINHCAF, SKIC8, SKP1, SLC12A4, SLC16A1, SLC16A7, SLC1A3, SLC25A21, SLC25A22, SLC25A26, SLC25A3, SLC25A38, SLC25A46, SLC25A6, SLC30A5, SLC30A9, SLC33A2, SLC35A2, SLC35A4, SLC35B1, SLC35G2, SLC38A5, SLC39A14, SLC39A6, SLC3A2, SLC4A4, SLC52A2, SLC67A2, SLC6A11, SLC6A20, SLC6A6, SLC7A5, SLC7A6OS, SLC7A8, SLC8A2, SLCO2A1, SLIRP, SMAD7, SMARCB1, SMG5, SMIM11, SMIM30, SNAP23, SNAPC4, SNCA, SNRPA, SNRPA1, SNRPB2, SNRPD1, SNRPD2, SNRPD3, SNRPE, SNRPF, SNU13, SNURF, SNX2, SNX24, SNX9, SOCS2, SOCS3, SOD1, SOX18, SOX3, SOX7, SOX9, SPATA24, SPATA2L, SPATA6, SPCS1, SPCS3, SPG7, SPHK1, SPNS1, SPTSSA, SPTY2D1, SQSTM1, SRD5A3, SRFBP1, SRGAP3, SRI, SRL, SRM, SRP14, SRP54, SRPRB, SRRT, SRSF1, SRSF2, SRSF3, SRSF5, SRSF7, SRY, SSBP1, SSC4D, SSR2, SSR4, ST13, STIP1, STK38L, STMP1, STX4, STX6, STYXL1, SUB1, SUCLG2, SUFU, SULF2, SUMF1, SUN2, SUPT20H, SUPT4H1, SUPV3L1, SURF1, SWSAP1, SYNCRIP, SYNGR1, SYNGR2, SYPL1, SYT3, SYT5, SYTL1, SZRD1, TADA3, TAF1C, TAF1D, TAPBPL, TARDBP, TASP1, TATDN1, TATDN2, TAX1BP3, TBC1D14, TBC1D19, TBC1D9B, TBCA, TBCB, TBP, TCEA2, TCEAL8, TCERG1L, TCF7L2, TCN2, TCP1, TDP2, TDRD3, TEAD2, TEDC1, TEN1, TEX264, TFB1M, TFB2M, TFF3, TFRC, TGDS, TGFB1I1, TGIF2-RAB5IF, THAP2, THBS4, THEM6, THNSL1, THUMPD1, THUMPD2, THYN1, TIMM13, TIMM17A, TIMM17B, TIMM22, TIMM50, TIMM8B, TKFC, TLCD3B, TMA16, TMA7, TMBIM6, TMCO1, TMED5, TMED7, TMED9, TMEM121, TMEM123, TMEM129, TMEM131L, TMEM134, TMEM147, TMEM161A, TMEM165, TMEM167A, TMEM170A, TMEM179B, TMEM184B, TMEM192, TMEM208, TMEM216, TMEM219, TMEM231, TMEM242, TMEM254, TMEM256, TMEM263, TMEM33, TMEM50B, TMEM53, TMEM86B, TMLHE, TMX2, TMX3, TNFAIP1, TNFRSF1A, TNIP1, TNNC1, TOMM20, TOMM22, TOMM7, TOX3, TP53, TPGS1, TPM3, TPRA1, TPT1, TRABD, TRAM1, TRAPPC2L, TRAPPC3, TRAPPC6A, TREX1, TRIAP1, TRIM16, TRIM4, TRIT1, TRMT1, TRMT10C, TRMT112, TRMT13, TRMT44, TRUB1, TSFM, TSKU, TSLIG2, TSLIG3C, TSPAN3, TSPAN31, TSPAN6, TSPAN7, TSPO, TSPYL1, TSR1, TTC19, TTC23, TTC27, TTC36, TTC39A, TTC4, TTC8, TTI1, TTLL1, TTLL10, TUSC2, TWIST2, TXLNB, TXNDC12, TXNDC17, TXNIP, TXNL4B, TXNRD2, U2AF2, UBA52, UBALD1, UBAP2L, UBB, UBE2D3, UBE2E1, UBE2G1, UBE2L3, UBE2N, UBE2Q1, UBE2V2, UBL5, UBL7, UBR1, UBTF, UBXN11, UBXN2B, UBXN6, UCHL1, UCKL1, UFC1, UFSP1, UGDH, UGGT2, ULK1, ULK4, UNC13C, UQCC3, UQCC4, UQCC6, UQCR10, UQCRC2, UQCRFS1, UQCRQ, UROS, USB1, USP10, USP16, USP32, USP38, USP8, USP9Y, UTP14A, UTP15, UTP20, UTP3, UTY, UXT, VAC14, VCF2, VIPR2, VMP1, VPS25, VPS28, VPS37B, VPS45, VPS4B, VPS72, VTA1, VTI1B, WARS1, WASF2, WASF3, WDR18, WDR3, WDR35, WDR36, WDR43, WDR45B, WDR59, WDR73, WDR74, WDR75, WDR83OS, WFS1, WTAP, XPNPEP3, XPO6, YARS2, YBEY, YBX1, YES1, YIF1A, YIPF5, YRDC, YTHDC1, YTHDF2, YWHAE, YWHAZ, ZBTB1, ZBTB20, ZBTB46, ZC3H3, ZC3H6, ZC3HAV1L, ZCCHC9, ZDHHC1, ZDHHC17, ZDHHC5, ZFP1, ZFP36, ZFYVE9, ZMPSTE24, ZMYM5, ZNF133, ZNF140, ZNF146, ZNF17, ZNF174, ZNF18, ZNF207, ZNF23, ZNF239, ZNF24, ZNF302, ZNF32, ZNF329, ZNF37A, ZNF394, ZNF423, ZNF440, ZNF471, ZNF480, ZNF497, ZNF521, ZNF527, ZNF541, ZNF544, ZNF549, ZNF558, ZNF563, ZNF584, ZNF593, ZNF599, ZNF611, ZNF616, ZNF622, ZNF628, ZNF662, ZNF667, ZNF670, ZNF677, ZNF7, ZNF70, ZNF701, ZNF717, ZNF749, ZNF800, ZNF830, ZNF880, ZNHIT1, ZNHIT2, ZNRD2, ZPR1, ZRANB2, ZSCAN9, ZSWIM7

Column: 41467_2024_54547_MOESM10_ESM.xlsx-RCMB18-PDX-Clone2_n
Genes (1962): AAAS, ABHD12, ABHD3, ABI2, ACAD9, ACAT2, ACOT7, ACTL6A, ACTN4, ACTR1A, ACTR3, ACYP1, ADAM22, ADAR, ADGRB3, ADI1, ADIPOR1, ADK, ADNP, ADPGK, ADRM1, ADSS2, AEN, AFG3L2, AGGF1, AGO2, AGTPBP1, AHCTF1, AIDA, AIMP2, AIP, AK2, AK3, AK4, AKAP13, AKIP1, AKIRIN1, AKR1A1, AKT3, ALDH7A1, ALDH9A1, ALG2, ALG5, ALYREF, AMBRA1, AMER2, AMOTL1, ANAPC11, ANAPC5, ANAPC7, ANKRD12, ANKRD17, ANKRD39, ANLN, ANO1, ANO6, ANP32A, ANP32B, ANP32E, ANXA5, AOPEP, AP1M1, AP1S2, AP3D1, AP3M1, APBA2, APIP, APLP2, APPL1, ARFGAP2, ARG2, ARHGAP10, ARHGAP11A, ARHGAP11B, ARHGAP33, ARHGEF39, ARID1A, ARID2, ARID4A, ARIH2, ARL13B, ARL16, ARL3, ARL4A, ARL5A, ARL6IP1, ARL6IP4, ARL6IP6, ARMC1, ARMC6, ARMC8, ARMCX5, ARPC1A, ARPC2, ARPC5, ARPC5L, ARPP19, ARSK, ASB8, ASF1A, ASF1B, ASH1L, ASL, ASNS, ASNSD1, ASPH, ASPM, ASPSCR1, ASRGL1, ASXL1, ASXL2, ASXL3, ATAD2, ATAD3A, ATAD5, ATG12, ATG4B, ATIC, ATL1, ATP13A1, ATP1A1, ATP1B3, ATP23, ATP2A2, ATP2B1, ATP5IF1, ATP6AP2, ATP6V1D, ATP9B, ATRIP, ATXN2L, AUNIP, AUP1, AURKA, AURKAIP1, AURKB, AUTS2, AZIN1, B2M, B4GALNT1, BAD, BAG1, BARD1, BAZ1B, BBX, BCAP29, BCL10, BCL11A, BCL7C, BDH1, BICD1, BIRC5, BLM, BLMH, BLOC1S6, BLTP2, BNIP2, BOD1, BOLA3, BOP1, BORA, BPTF, BRCA1, BRCA2, BRD3, BRD4, BRD7, BRD8, BRIX1, BRMS1, BRMS1L, BSCL2, BTBD10, BTG1, BTG3, BTN1A1, BUB1, BUB1B, BUB3, BUD31, BZW1, C12orf57, C12orf75, C19orf47, C1D, C1GALT1, C1orf35, C1orf52, C22orf39, C2orf69, C4orf46, C5orf24, C5orf34, C6orf62, C8orf82, C9orf78, CAAP1, CACYBP, CALM2, CAMK2N1, CAMK2N2, CAMSAP2, CAND1, CANX, CAPN7, CARHSP1, CARS1, CASP2, CBFB, CBR3, CBX1, CBX2, CBX3, CC2D1A, CCAR1, CCDC107, CCDC12, CCDC124, CCDC137, CCDC138, CCDC14, CCDC152, CCDC18, CCDC34, CCDC74B, CCDC88A, CCDC91, CCM2, CCN1, CCNA2, CCNB1, CCNB2, CCND1, CCNE2, CCNF, CCNH, CCNT1, CCP110, CCPG1, CCT4, CCT5, CCT7, CD164, CD2AP, CD320, CD47, CD55, CDADC1, CDC20, CDC25A, CDC25B, CDC25C, CDC27, CDC37, CDC40, CDC45, CDC50A, CDC6, CDC7, CDC73, CDCA2, CDCA3, CDCA4, CDCA5, CDCA7, CDCA7L, CDCA8, CDIN1, CDK1, CDK16, CDK19, CDK2, CDK2AP2, CDK4, CDK5RAP2, CDK6, CDKN1B, CDKN2AIP, CDKN2D, CDKN3, CDT1, CEBPG, CENPA, CENPC, CENPE, CENPF, CENPH, CENPK, CENPL, CENPM, CENPN, CENPO, CENPP, CENPQ, CENPU, CENPW, CEP120, CEP135, CEP152, CEP295, CEP350, CEP41, CEP43, CEP57, CEP57L1, CEP70, CEP78, CEP85, CEP85L, CERT1, CFAP20, CFAP36, CFL1, CGAS, CGGBP1, CHAC2, CHAF1A, CHAF1B, CHCHD3, CHCHD5, CHD6, CHEK1, CHEK2, CHIC2, CHKA, CHML, CHRDL1, CHRNA5, CHTF18, CIAO1, CIAO2A, CIBAR1, CIP2A, CISD2, CISD3, CKAP2, CKAP2L, CKAP5, CKLF, CKS1B, CKS2, CLIC1, CLK2, CLN6, CLPP, CLSPN, CLTA, CMAS, CMC2, CMSS1, CNIH1, CNIH4, CNKSR2, CNOT10, CNOT11, CNTLN, CNTRL, COA1, COCH, COIL, COMMD4, COPRS, COPS3, COPS5, COPS6, COQ2, COQ4, CORO1C, COX5A, COX8A, CPAP, CPSF1, CPSF2, CPSF3, CPSF4, CPSF7, CPXM1, CRBN, CREB3, CREBBP, CRIM1, CRK, CRKL, CSE1L, CSKMT, CSNK1G2, CSRP2, CST3, CTCF, CTPS1, CUL1, CUL3, CUX1, CWC15, CWC22, CXXC1, CYB5A, CYB5B, CYREN, CYRIA, CYRIB, DACH1, DAP, DARS1, DAZAP1, DBF4, DBNDD2, DCAF10, DCAF16, DCAF7, DCK, DCLRE1B, DCLRE1C, DCP2, DCTN3, DCTN5, DCUN1D4, DDA1, DDAH1, DDIAS, DDR2, DDT, DDX1, DDX11, DDX39A, DDX46, DDX56, DECR1, DEGS1, DEK, DENR, DEPDC1, DEPDC1B, DERA, DESI2, DHFR, DHRS13, DHX57, DIAPH3, DIP2A, DLGAP5, DLST, DLX2, DMRTA1, DNA2, DNAJA1, DNAJA3, DNAJB11, DNAJB5, DNAJC8, DNAJC9, DNALI1, DNMT1, DNTTIP1, DOLPP1, DONSON, DOT1L, DPF1, DPH7, DPM2, DPP7, DPY19L2, DPYSL3, DR1, DSCC1, DSEL, DSN1, DTL, DTNB, DTYMK, DUT, DVL3, DYNC2I2, DYRK3, E2F1, E2F6, E2F7, E2F8, EBP, ECE2, ECHDC1, ECI1, ECT2, EDA, EED, EEF1B2, EEF2KMT, EGLN1, EHBP1, EHMT1, EID2B, EIF1AX, EIF1B, EIF2AK1, EIF2AK2, EIF2B3, EIF2S1, EIF2S2, EIF4A3, EIF4E, EIF4EBP1, EIF4G3, EIF5, EIF5B, ELAVL2, ELOVL5, ELP6, EMC6, EMC7, EMC9, EMD, EML4, ENO2, ENOPH1, ENY2, EOLA2, EPC1, EPN2, EPS8, ERAL1, ERC1, ERCC3, ERCC6L, ERGIC2, ERH, ERLEC1, ERP29, ESCO2, ESF1, ESPL1, ESYT1, EVL, EXO1, EXOC5, EXOSC3, EXOSC8, EXTL2, EZH2, FAF1, FAM111A, FAM111B, FAM120A, FAM161A, FAM184A, FAM221A, FAM50A, FAM76B, FANCA, FANCB, FANCD2, FANCG, FANCI, FANCL, FAR2, FARSB, FASTKD3, FASTKD4, FBN2, FBXL5, FBXL6, FBXO34, FBXO43, FBXO45, FBXO5, FBXO8, FDPS, FEN1, FGFR1OP2, FHL1, FHL2, FIBP, FIGNL1, FIP1L1, FIRRM, FKBP3, FLOT1, FMNL2, FN3KRP, FNTA, FOXG1, FOXM1, FOXN3, FOXN4, FOXO3, FOXP1, FOXP2, FPGS, FREM1, FTSJ1, FUBP3, FUZ, FXN, FYN, G2E3, GABPB1, GADD45A, GADD45G, GAPVD1, GAS2L3, GATAD1, GATAD2A, GATD1, GATM, GEMIN2, GEMIN8, GFRA1, GFUS, GGA2, GGCT, GGH, GGNBP2, GGPS1, GID4, GID8, GIGYF1, GINS1, GINS3, GIT2, GLI1, GLO1, GLOD4, GLRX2, GLRX5, GMCL1, GMFB, GMNN, GMPPB, GMPS, GNAS, GNB4, GNB5, GNG4, GNG5, GNL1, GNL2, GNPNAT1, GOLIM4, GOLM1, GOLM2, GOLT1B, GOPC, GORASP2, GOSR1, GOT1, GPAA1, GPATCH8, GPBP1, GPC1, GPHN, GPM6B, GPN3, GPR137C, GPSM2, GPT2, GPX4, GRB2, GREB1, GRIA2, GRM8, GRWD1, GSPT1, GTF2A1, GTF2A2, GTF2F1, GTF2F2, GTF2H1, GTF3C5, GTPBP3, GTPBP4, GTSE1, GUCY1B1, GUSB, GXYLT1, H1-0, H1-10, H1-2, H1-3, H1-4, H1-5, H2AC11, H2AC12, H2AC16, H2AC20, H2AC21, H2AC6, H2AC8, H2AX, H2AZ1, H2AZ2, H2BC11, H2BC15, H2BC18, H2BC26, H2BC3, H2BC9, H3C10, H3C11, H3C2, H3C3, H3C4, H3C8, H4C2, H4C3, H4C4, H4C8, HACD2, HACD3, HACL2, HADH, HAT1, HAUS1, HAUS2, HAUS4, HAUS5, HAUS6, HAUS8, HCFC1, HDAC2, HDAC3, HDGFL3, HDIP1, HECTD1, HELLS, HEXB, HEY2, HHIP, HIKESHI, HINT2, HIRIP3, HJURP, HMCES, HMGB1, HMGB2, HMGB3, HMGN1, HMGN2, HMGN5, HMMR, HNRNPA2B1, HNRNPA3, HNRNPAB, HNRNPD, HNRNPDL, HNRNPF, HNRNPH3, HNRNPL, HNRNPLL, HNRNPR, HNRNPU, HNRNPUL1, HNRNPUL2, HP1BP3, HPF1, HPRT1, HS2ST1, HS3ST5, HSD17B11, HSF1, HSF2, HSP90AA1, HSP90B1, HSPA12A, HSPA13, HSPA14, HSPA1A, HSPA1B, HSPA2, HTATSF1, HTRA2, HYLS1, IARS1, IARS2, ICE2, IDH2, IER5, IFFO1, IFRD1, IFRD2, IFT22, IFT25, IFT46, IFT81, IGDCC3, IKBIP, ILF2, ILF3, IMMT, IMP3, INCENP, ING3, ING5, INHBE, INIP, INKA2, INPP1, INSM1, INTS10, IP6K2, IPO5, IPO9, IQCB1, IQGAP1, IRAK3, IRF2BP2, IRS1, ISCA2, ISOC1, ITGB1, ITGB1BP1, ITGB3BP, ITPRID2, JADE1, JAM2, JCAD, JPT1, KANSL3, KATNBL1, KBTBD2, KCMF1, KCNAB3, KCTD3, KDELR2, KDM1A, KEAP1, KHDRBS1, KHDRBS3, KIAA0586, KIAA1586, KIF11, KIF14, KIF15, KIF18A, KIF18B, KIF1A, KIF20A, KIF20B, KIF21A, KIF22, KIF23, KIF2A, KIF2C, KIF4A, KIF5B, KIF5C, KIFC1, KITLG, KLHDC3, KLHL23, KMT2A, KMT2D, KMT5A, KNL1, KNOP1, KNSTRN, KNTC1, KPNA2, KPNB1, KRAS, KRI1, KTN1, LBR, LCORL, LDHA, LEF1, LIG1, LIMCH1, LIN9, LINGO1, LMAN1, LMAN2L, LMF2, LMNB1, LMNB2, LONP1, LPCAT3, LPIN1, LPIN2, LPL, LRATD1, LRPAP1, LRR1, LRRC1, LRRC14, LRRC20, LRRC28, LRRC49, LRRC58, LRRC8B, LRRFIP2, LRRN1, LRWD1, LSM12, LSM2, LSM3, LSM4, LSM5, LSM6, LTBP4, LYAR, MACROH2A1, MACROH2A2, MAD2L1, MAD2L1BP, MAD2L2, MAGI1, MAGOH, MAGOHB, MALSU1, MAN1A2, MAN2A1, MAP2K1, MAP3K2, MAP3K20, MAP3K7, MAP4K4, MAP4K5, MAPK14, MAPK6, MAPK8, MAPKAP1, MAPKAPK2, MARCHF5, MARCHF9, MARCKS, MARK3, MASTL, MAT2A, MAZ, MBD4, MBOAT2, MCM10, MCM2, MCM3, MCM4, MCM5, MCM7, MCUB, MDH1, ME3, MEA1, MED13L, MED19, MED25, MED30, MEIS2, MELK, MEPCE, MESD, MESP1, METAP2, METTL13, METTL21A, METTL4, MEX3C, MFGE8, MFSD6, MGA, MGAT2, MGME1, MICU2, MIIP, MINPP1, MIS18A, MIS18BP1, MKI67, MKKS, MLEC, MLLT3, MMADHC, MMD, MMS22L, MMUT, MND1, MNS1, MON2, MORF4L1, MORF4L2, MPC2, MPHOSPH9, MRGBP, MRPL14, MRPL15, MRPL17, MRPL22, MRPL37, MRPL41, MRPL42, MRPL46, MRPL50, MRPL51, MRPS10, MRPS11, MRPS25, MSH2, MSH6, MSL1, MSTO1, MTA2, MTA3, MTARC1, MTCH1, MTCH2, MTDH, MTF2, MTFR2, MTHFD1, MTHFD2, MTHFS, MTMR12, MTMR6, MTNAP1, MTR, MTRFR, MUTYH, MVB12A, MXD1, MXD3, MXI1, MYBL2, MYCN, MYEF2, MYL12A, MYO19, MYO3A, MYPOP, MZT1, MZT2A, MZT2B, N4BP2, N4BP2L2, NAA16, NAA20, NAA38, NAAA, NAB1, NABP2, NAGK, NAP1L1, NAP1L4, NAPEPLD, NASP, NAXE, NBAS, NCAPD2, NCAPD3, NCAPG, NCAPG2, NCAPH, NCAPH2, NCBP1, NDC1, NDC80, NDE1, NDUFA12, NDUFA2, NDUFA6, NDUFAF3, NDUFB11, NDUFB6, NDUFB9, NDUFS1, NDUFS8, NDUFV1, NEDD1, NEIL2, NEIL3, NEK2, NEK4, NELFE, NEMP1, NET1, NEUROD1, NFATC2IP, NFATC3, NFE2L2, NFIB, NFIC, NFKBIZ, NFU1, NFYB, NFYC, NHLRC3, NIF3L1, NIPA2, NIPBL, NIT1, NKX2-1, NMU, NNAT, NNT, NOM1, NOP10, NOP56, NOP58, NOTCH2, NOVA1, NPEPL1, NPTX2, NR2C1, NRDC, NRXN1, NSD2, NSD3, NSMCE2, NSMCE4A, NSRP1, NSUN5, NT5C, NT5C3A, NT5DC2, NTHL1, NTRK3, NTSR2, NUB1, NUBP2, NUCB2, NUCKS1, NUDC, NUDCD2, NUDT1, NUDT15, NUDT16L1, NUDT4, NUDT5, NUF2, NUMA1, NUP107, NUP160, NUP205, NUP35, NUP37, NUP50, NUP54, NUP58, NUP85, NUSAP1, OIP5, OLA1, OLFM1, ONECUT2, ORC1, ORC6, ORMDL1, OSGEP, OTX1, OXCT1, P4HB, PA2G4, PABIR2, PABPN1, PAF1, PAFAH1B1, PAFAH1B3, PAGR1, PAK1, PAK4, PALLD, PALS1, PAPOLA, PAPSS1, PAQR4, PARK7, PARP1, PARP2, PARP6, PARPBP, PATL1, PAXIP1, PAXX, PBK, PBRM1, PBX1, PCBP1, PCIF1, PCLAF, PCM1, PCNA, PCSK7, PDCD4, PDE3B, PDE4D, PDHX, PDIA3, PDIA4, PDIA6, PDK2, PDLIM3, PDLIM5, PDS5A, PDS5B, PDZD11, PEA15, PEF1, PEG10, PELI2, PELP1, PFKP, PGP, PGRMC1, PHACTR4, PHF1, PHF19, PHF20, PHF20L1, PHF5A, PHF6, PHGDH, PHIP, PHTF1, PHTF2, PHYHIPL, PI4KA, PIAS1, PIAS4, PIDD1, PIGC, PIGK, PIGT, PIGX, PILRB, PIM1, PIM3, PIMREG, PIN1, PIP4P1, PITHD1, PKMYT1, PKN1, PKN2, PKNOX1, PKP4, PLAA, PLEKHA1, PLEKHA3, PLEKHB2, PLEKHF2, PLEKHO1, PLK1, PLK4, PLOD2, PLP2, PLSCR1, PM20D2, PMPCA, PNKD, PNKP, PNN, PNP, PNPLA8, PNPT1, POC1A, POC5, POGLUT3, POLA1, POLA2, POLD1, POLD3, POLE, POLE2, POLE3, POLE4, POLH, POLK, POLQ, POLR2D, POLR2I, POLR2J3, POMGNT2, POMT2, POP5, POP7, POT1, PPCDC, PPDPF, PPIE, PPIG, PPIH, PPM1D, PPM1G, PPME1, PPP1CA, PPP1CC, PPP1R15B, PPP2R3C, PPP2R5D, PPP2R5E, PPP3R1, PPP4R3A, PPP4R3B, PPT1, PQBP1, PRADC1, PRC1, PRDX3, PRDX4, PRELID3B, PRIM1, PRIM2, PRKAB1, PRKAR2B, PRKDC, PRKG1, PRKRA, PRKRIP1, PRPF19, PRPF40A, PRPS1, PRPS2, PRPSAP1, PRR11, PRR4, PRRC2A, PRRC2B, PRRT2, PRTFDC1, PRXL2A, PSAT1, PSIP1, PSMA4, PSMA7, PSMB7, PSMC2, PSMC3, PSMC3IP, PSMC6, PSMD1, PSMD11, PSMD14, PSMD2, PSMD9, PSME1, PSME2, PSME3IP1, PSME4, PSMG1, PSMG2, PSMG3, PSPC1, PSRC1, PTAR1, PTBP1, PTBP3, PTCH1, PTCH2, PTDSS1, PTGES3, PTGR1, PTGR3, PTMA, PTP4A2, PTPMT1, PTPN13, PTPRF, PTPRK, PTTG1, PTX3, PUM2, PUM3, PXMP2, PXYLP1, R3HCC1, RAB11A, RAB14, RAB23, RAB28, RAB3IP, RAB5IF, RABIF, RACGAP1, RAD1, RAD21, RAD23A, RAD23B, RAD51, RAD51AP1, RAD51C, RAD54L, RAI14, RALBP1, RALY, RANBP1, RANBP3, RANGAP1, RASSF1, RBBP4, RBBP5, RBBP6, RBBP7, RBBP8, RBFA, RBM17, RBM25, RBM26, RBM39, RBM42, RBMX, RBMX2, RBX1, RCC1, RCCD1, RCL1, RCN2, RCOR1, RDH11, RDX, RECK, RECQL, RECQL4, REEP3, REPIN1, REV3L, RFC1, RFC2, RFC3, RFC4, RFC5, RFWD3, RFXAP, RGMA, RGS7, RHBDD2, RHEB, RHNO1, RHOA, RHOT1, RIC1, RIF1, RNASEH2A, RNASEH2B, RNF115, RNF126, RNF138, RNF168, RNF26, RNF40, RNF41, RNF8, RNGTT, RNPS1, ROCK1, RP9, RPA1, RPA2, RPA3, RPL35, RPL39L, RPN1, RPN2, RPP25, RPRD1B, RPS6KB1, RRAGD, RRM1, RRM2, RSBN1L, RSRC1, RSRP1, RTF1, RTKN2, RTN3, RTN4, RUMY2, RUSC1, RWDD1, RWDD4, S100PBP, SAC3D1, SACK1D, SAE1, SAMD1, SAP130, SAP30, SAR1A, SART1, SART3, SASS6, SAV1, SBDS, SBSPON, SCAF11, SCAF4, SCAPER, SCD5, SCG3, SCG5, SCLT1, SCMH1, SDC2, SDCCAG8, SDF2L1, SDHA, SDHAF1, SDHAF3, SDHD, SDR39U1, SEC11A, SEC14L1, SEC23A, SEC61B, SEC62, SEC63, SEH1L, SELENOS, SELENOT, SENP6, SEPHS1, SEPTIN10, SEPTIN11, SEPTIN7, SESN1, SESTD1, SET, SETD1A, SETD2, SETD3, SETD4, SF3A1, SF3A2, SF3B2, SFI1, SGCB, SGCE, SGMS1, SGO1, SGO2, SGTA, SH3GL2, SH3GL3, SH3GLB1, SHARPIN, SHCBP1, SHMT1, SHMT2, SIAH1, SIAH2, SIGMAR1, SIN3A, SIVA1, SKA1, SKA2, SKA3, SKIC8, SKP2, SLBP, SLC16A1, SLC19A2, SLC20A1, SLC25A14, SLC25A24, SLC25A25, SLC25A37, SLC25A40, SLC25A5, SLC29A1, SLC37A3, SLC37A4, SLC38A1, SLC39A1, SLC39A7, SLC39A8, SLC3A2, SLC43A3, SLC4A2, SLC7A1, SLF1, SLTM, SMAD2, SMAD9, SMARCA2, SMARCB1, SMARCC2, SMC1A, SMC2, SMC3, SMC4, SMC6, SMCHD1, SMG1, SMIM12, SMIM7, SMPD4, SMS, SNAP25, SNAPC3, SNRNP200, SNRNP25, SNRNP27, SNRNP40, SNRNP70, SNRPB, SNRPC, SNRPD3, SNRPE, SNRPG, SNUPN, SNW1, SNX1, SNX5, SNX6, SON, SORT1, SOX11, SOX2, SP1, SP3, SPAG5, SPART, SPATS2, SPC24, SPC25, SPCS2, SPIRE1, SPSB3, SPTLC2, SPTSSA, SQLE, SRBD1, SREK1, SREK1IP1, SRP72, SRPK1, SRRM1, SRSF1, SRSF10, SRSF11, SRSF2, SRSF3, SRSF4, SRSF6, SRSF9, SSH2, SSR1, SSR3, SSRP1, ST3GAL4, STAG1, STAG2, STARD7, STAT5B, STIL, STIP1, STK3, STMN1, STMN3, STOML2, STRBP, STT3A, STT3B, STX10, STX12, STX5, SUCLA2, SUGP2, SUGT1, SUMO1, SUN1, SUPT16H, SUPT3H, SUV39H1, SUV39H2, SUZ12, SV2A, SVIP, SYAP1, SYN1, SYNC, SYNCRIP, SYNE2, SYT4, TACC3, TAF10, TAF15, TAF3, TAF4B, TAF9, TAF9B, TAGLN2, TALDO1, TAOK1, TAX1BP1, TBC1D20, TBC1D31, TBCCD1, TBCE, TBL1XR1, TCEA1, TCEAL7, TCF12, TCF19, TCF3, TCF4, TCOF1, TDP1, TEAD1, TEDC2, TENM3, TENT5A, TERF1, TEX30, TFAM, TFDP1, TFDP2, TFR2, TGFBR1, TGIF1, TGOLN2, THAP4, THOC1, THOC2, THOC3, THOP1, THRAP3, TIA1, TICRR, TIGAR, TIMCC, TIMELESS, TIMM10, TIMM21, TIMM9, TK1, TLE4, TM2D3, TM7SF3, TM9SF1, TMED1, TMED2, TMEFF1, TMEM106C, TMEM109, TMEM11, TMEM138, TMEM141, TMEM145, TMEM14B, TMEM160, TMEM183A, TMEM209, TMEM223, TMEM237, TMEM243, TMEM248, TMEM39B, TMEM59, TMEM70, TMEM74, TMEM97, TMEM98, TMF1, TMOD3, TMPO, TMSB15A, TMUB1, TMUB2, TMX4, TNPO3, TNRC6C, TOE1, TOGARAM1, TOMM40, TOMM5, TOMM70, TONSL, TOP1, TOP2A, TOP3A, TOR3A, TOX4, TP53I13, TPBGL, TPGS2, TPI1, TPM1, TPM4, TPR, TPRKB, TPX2, TRA2B, TRAF2, TRAIP, TRAPPC4, TRIB2, TRIM24, TRIM37, TRIO, TRIP13, TRIR, TRMT1, TRMT11, TRMT6, TRMT61A, TRNAU1AP, TROAP, TSC22D2, TSEN15, TSEN54, TSFM, TSHZ1, TSLIG1, TSPAN13, TSR2, TSSC4, TTC9C, TTF2, TTK, TTLL7, TUBA1B, TUBA1C, TUBB, TUBB2A, TUBB4B, TUBB6, TUBD1, TUBG1, TUBGCP3, TUBGCP4, TULP3, TUSC1, TUSC3, TWF1, TXN, TXNDC9, TXNL4A, TXNRD1, TYK2, TYMS, U2AF1, UACA, UBA2, UBAP2, UBC, UBE2A, UBE2C, UBE2D2, UBE2E3, UBE2H, UBE2I, UBE2J1, UBE2J2, UBE2Q2, UBE2R2, UBE2S, UBE2T, UBL4A, UBN1, UBP1, UBXN1, UBXN2A, UBXN4, UCHL5, UCK2, UFD1, UGGT1, UGP2, UGT8, UHRF2, ULK3, UNG, UQCC2, UQCC3, UQCC5, URB2, URI1, USP1, USP13, USP21, USP22, USP33, USP34, USP4, USP47, USP48, USP5, USP7, UTP11, UTP18, VAPA, VAPB, VBP1, VCAN, VEZF1, VEZT, VIM, VOPP1, VPS16, VPS29, VRK1, VRK2, WAC, WAPL, WBP11, WDHD1, WDPCP, WDR1, WDR41, WDR5, WDR62, WDR76, WDR90, WEE1, WIPI2, WLS, WRAP53, WSB1, XBP1, XPO1, XPOT, XRCC1, XRCC2, XRCC3, XRCC5, XRCC6, XRN2, XYLB, YBX3, YEATS4, YKT6, YLPM1, YME1L1, YTHDF1, YWHAH, YWHAQ, YY1, ZBTB35, ZBTB44, ZC3H14, ZC3H7A, ZCCHC17, ZCRB1, ZEB2, ZFAND6, ZFP36L1, ZFP36L2, ZFR, ZFX, ZGRF1, ZIC1, ZIC4, ZKSCAN5, ZMYM1, ZNF107, ZNF22, ZNF273, ZNF367, ZNF473, ZNF492, ZNF638, ZNF639, ZNF644, ZNF672, ZNF680, ZNF682, ZNF689, ZNF692, ZNF704, ZNF721, ZNF770, ZNF92, ZNF93, ZNG1B, ZWILCH, ZWINT
